Paper: PMC3992616
Gene lists read by software from the paper's tables and supplementary files (Rummagene). Names were converted to human gene symbols, whatever the organism studied; row order is not kept.

Column: nihms566207.pdf-0-Gene
Genes (7): ALMS1 CD248 FERMT1 FRMD4B RGS3 RYR3 SNX19
